Paper: PMC8233360
Source: Rummagene, which extracts columns of genes from supplementary tables. Genes are given as human symbols even where the study used another organism, and not in the table's order.

Column: 41598_2021_92455_MOESM6_ESM.xlsx-Sheet1-Unnamed_2
Caption: via the intrauterine environment, or some combination of the two14,15. According to Sharma et al.1**6**  Supplementary Information 6
Genes (93): ACTR6, AMZ2, AREG, ARHGEF28, ARSG, ASCC3, BAD, BLTP3B, CALCR, CCDC88B, CCSER1, CD40, CDH22, CNOT6L, CPAMD8, CXCL13, DCAF16, DNAJC4, EHD4, ESRRA, FAM184B, FERMT3, FKBP2, GABRA4, GABRB1, GLUD1, GNA13, GOLT1B, GPR137, GPRIN2, GPRIN3, GRID2, GRIK2, HAUS8, HPGDS, IAPP, JMJD7, KCNIP4, KCNK4, LAP3, LCORL, LRRC66, MACO1, MACROD1, MAPKBP1, MED28, MGA, MMP9, MRPL1, MYO9B, NCAPG, NCOA5, NR3C2, NRXN1, NUDT22, OTOL1, PCIF1, PDHA2, PDLIM5, PIK3C2G, PLA2G4B, PLA2G4E, PLD1, PRDX5, PYROXD1, RAP1GDS1, RECQL, RERGL, RSRP1, SCYL2, SGCB, SHLD2, SLC12A5, SLC16A6, SLCO1A2, SLCO5A1, SLIT2, SMARCAD1, SPATA18, SPTBN5, SPX, STIP1, STPG2, SYF2, SYT15, TMEM50A, TRMT112, TRPT1, VEGFB, VPS50, WIPI1, YTHDC1, ZNF335

Column: 41598_2021_92455_MOESM5_ESM.xlsx-Sheet1-Unnamed_2
Caption: We explored genomic regions that flanked all significant G × E QTL (P < 1e−**5**)  Supplementary Information 5
Genes (196): ABCF1, ACTR6, ADAMTSL3, ADGRB3, AKT2, ALDH1A2, AMZ2, ANKRD45, AREG, ARHGEF16, ARHGEF28, ARSG, ASCC3, ATXN7L3B, BAD, BICRA, BLTP3B, BSND, C1QTNF1, CACUL1, CALCR, CANT1, CCDC27, CCDC88B, CCNP, CCSER1, CD40, CDH22, CENPL, CEP104, CIMIP2A, CLYBL, CNOT6L, CRX, CXCL13, CYTH1, CYTH2, DCAF16, DENND10, DFFB, DNAH17, DNAJC4, DPT, EDEM2, EHD2, EHD4, EIF3A, EMP3, EMSY, ENGASE, ENTPD8, ESRRA, EXD3, FAM184B, FERMT3, FKBP14, FKBP2, GABRA4, GABRB1, GABRB3, GAPVD1, GLUD1, GNA13, GNL1, GPR137, GPRIN2, GPRIN3, GRID2, GRIK2, GRIN2D, GRK5, GRWD1, GSDME, HPGDS, HS3ST2, HSPA5, ITIH2, ITIH5, JMJD7, KCNIP4, KCNJ14, KCNK4, KDELR1, KIN, KLHL20, KMT2E, KRT15, KRT31, KRT32, KRT33A, KRT34, KRT35, KRT36, LAP3, LATS1, LCORL, LHFPL3, LMTK3, LRP11, LRRC32, LRRC47, LRRC66, MACROD1, MAP3K10, MAPKBP1, MED28, MEGF6, MGA, MMP24, MMP9, MRPL1, MTURN, NANOS1, NCAPG, NCOA5, NELFB, NOP53, NOXA1, NR3C2, NRARP, NRXN1, NSMF, NUDT22, NUP43, ODAD1, OSBPL3, OTOL1, PCIF1, PCMT1, PDE10A, PDHA2, PDLIM5, PIK3C2G, PLA2G4B, PLA2G4E, PLD1, PLEKHA8, PNPLA7, PPP6C, PRDM16, PRDX3, PRDX5, PROCR, PRR3, PSMC4, PTPRZ1, RABEPK, RAP1GDS1, RBFOX3, RERGL, RPP21, SCRN1, SCYL2, SFXN4, SGCB, SH3GL3, SHLD2, SLC12A5, SLC16A6, SLC24A2, SLIT2, SMIM1, SNCAIP, SPATA18, SPTBN5, STIP1, STPG2, SULT2A1, SULT2B1, SYNGR4, SYT15, TENM3, TEX50, TM9SF2, TMEM143, TMEM61, TOR4A, TP73, TPRG1L, TRIM39, TRMT112, TRPC4AP, TRPT1, TTC9B, TUBB4B, UBAC2, USP24, VEGFB, VEGFC, VPS50, WDR72, WIPI1, WRAP73, YTHDC1, ZNF114, ZNF335

Column: 41598_2021_92455_MOESM10_ESM.xlsx-Sheet1-Unnamed_2
Caption: for univariate BW, WW and YW (Additional file 1: Figure S20a–c and Additional file **10**)  Supplementary Information 10
Genes (137): ABCG2, ADAM12, ADGRA3, ADGRV1, ADHFE1, ARHGEF28, ARRDC3, ARVCF, ATP6V0E1, ATP6V1H, BMPR1B, BNIP1, BPNT2, CA8, CCDC188, CCSER1, CD7, CDC45, CHCHD7, CHD7, CHMP4B, CLDN5, CLVS1, CLXN, COMT, CPEB4, CREBRF, CRH, CRPPA, CSNK1D, CYP7A1, DAW1, DCAF16, DERL1, DGCR8, DGKG, DHX32, DUSP1, ENC1, ERGIC1, ETV5, FAM110B, FAM13A, FAM169A, FAM184B, FAM234B, FANK1, FER1L6, GFM2, GP1BB, GPRIN3, GRID2, GSG1, HEBP1, HERC3, HERC5, HERC6, HEXB, HIRA, HPGDS, IBSP, IGF2BP2, KCNIP4, LAP3, LCORL, LRRC8B, LRRC8C, LYN, LYPLA1, MED28, MEPE, MMRN1, MOS, MRPL15, MRPL40, MSX2, NAP1L5, NCAPG, NKX2-5, NSA2, NSG2, NSMAF, PACRGL, PCDH7, PCMTD1, PDLIM5, PENK, PIGY, PKD2, PLAG1, PPARGC1A, PPDPFL, PPM1K, PRODH, RAB2A, RALY, RANBP1, RGS20, RP1, RPL26L1, RPS20, RRS1, RTN4R, SDCBP, SDR16C5, SEL1L3, SEPTIN5, SH3PXD2B, SLC16A3, SLIT2, SMARCAD1, SMIM20, SNAI2, SNCA, SNTG1, SOX17, SPHKAP, SPP1, ST18, STC2, TANGO2, TBX1, TCEA1, TGS1, TIGD2, TMEM68, TOX, TRA2B, TRMT2A, UBTD2, UBXN2B, UFD1, UNC5C, XKR4, ZDHHC8, ZHX2, ZNF341
